Paper: PMC8763661
Gene lists read by software from the paper's tables and supplementary files (Rummagene). Names were converted to human gene symbols, whatever the organism studied; row order is not kept.

Column: MOL2-16-447-s001.docx-0-p53α_knockdown_in_MCF-7
Caption: morphological changes. All MCF‐7 sublines displayed identical morphology to the parental MCF‐7 cells (Fig. **S1**)  Fig. S1. Morphology of parental MCF‐7 and ZR75‐1 cells. Table S1. Differentially expressed genes in p53α knockdown sublines (MCF‐7 and ZR75‐1). Table S2. Differentially expressed genes in ∆40p53 knockdown sublines (MCF‐7 and ZR75‐1). Table S3. Pathway analysis of differentially expressed genes in ZR75‐1‐shΔ40p53 vs ‐shNT. Table S4. Differentially expressed genes in MCF‐7‐∆40p53 cells compared to MCF‐7‐LeGO cells  Click here for additional data file
Genes (52): RASL10B RUNX1T1 ACAP2 POLD4 LRG1 WWOX PRLR RECK GNE RBM24 MYBBP1A RPS28 SENP3 PGAP3 ABCC11 HYOU1 PLEKHG4B PICK1 GSE1 TBC1D25 ADAMTSL5 CD68 SLC1A1 SCML1 LYG2 ZNF681 ERVK3-1 SESN2 HMGXB3 CRISP2 DPYSL2 PADI6 PAPOLA SERPINB9 ATG4B DAB2 EIF4A1 MATK ACBD6 ANKRD18B BMF PGLYRP4 CEP164 RTTN SLC5A3 PNMT KLRD1 TTLL1 APCDD1 PLK5 PLXDC1 ANKRD52

Column: MOL2-16-447-s001.docx-1-40p53_knockdown_in_MCF-7
Genes (183): MYBBP1A ANKRD24 COL16A1 SSTR3 AKR1C2 PGCKA1 RAB31 CCDC28B FBXL7 NKD1 EMILIN2 ALG9 BIN3 KRT74 CTSD PGLYRP4 VPS26B WDR90 C2CD4C SNAPC2 RIC8A PECR ZNF8 NFE2L1 RETREG1 LRG1 TLR1 TAB2 ESPL1 ERVK3-1 NDUFA7 NBR1 PXDN LRRC56 PMS1 SYNE1 ADAMTSL1 IRX4 RNF182 PFKFB2 C8orf58 FGFR3 SLC1A3 SLC10A3 RWDD2A NPR3 TUBB4A MYO6 KIAA0319 PAIP2B CNTLN KCNB1 RHOQ RBM24 LMCD1 OSBPL9 HLTF POLD4 LPIN1 DMRTA1 PLIN5 HMCES NECAB2 ZMYND8 EMSY CNOT12 EDN1 ADAMTSL5 CCL28 ZNF41 NEU3 RPS28 GLYATL3 PAPOLA CDKN2B LRRC8B GLIPR2 ZNF683 CTNND2 TARBP1 SERPINB9 B3GALNT1 CBX6 BCL2L13 CES4A SPINK4 RUNX1T1 ECH1 TLR6 NNT GNA13 SPCS2 PNMT SGCD DMAC2 RECK SCUBE2 CMBL DBF4 OR2C3 SOX13 PRSS50 INSM1 KANK3 ZDHHC12 NACC1 KCNF1 COPG1 PICK1 MUC5B SLCO4C1 UGT3A2 AMOTL1 GAREM1 BMF ELOVL2 APLNR MOB3B UBE2QL1 MRPL55 PRPSAP1 SRRM1 CCAR2 BACH2 ARHGAP42 MXRA8 PDXK CDIPT PHACTR4 RALGAPA2 PFDN5 UMPS CUBN FLT4 CCNO TMEFF2 HOXA11 IRF6 VSIG2 TMEM222 GPR39 SLX1A ZNF674 EPN1 PPM1L ZFR2 DPEP3 DHX29 CARHSP1 TPSD1 PHACTR1 BAIAP3 ACBD6 NIBAN1 C1QTNF6 ANKRD34C DICER1 PSG7 MATK SLC26A3 PIWIL4 WWOX AQP3 DENND1B FOXRED1 LIFR QSOX1 DTWD2 HAUS5 NEDD9 AHRR CDKL3 HERC1 DCP1B UBAC1 PGAP3 FSD1 CD320 CASP8AP2 SCAMP5 CCDC97 BASP1 DOK7

Column: MOL2-16-447-s001.docx-3-40p53_overexpression_in_MCF-7
Genes (19): EPHA3 FRMPD1 CRISP2 CNOT12 SERPINA5 VAMP1 LRG1 CD68 DICER1 PCGF5 HLTF EIF4A1 BIN2 HNRNPL ZNF681 MRPL55 BTN3A1 KLK7 PCDH7

Column: MOL2-16-447.nxml--Gene
Caption: Using RT‐qPCR, Δ40p53 expression levels were measured in 38 oestrogen‐receptor‐positive (ER+) and **1**  59 annotated differentially expressed genes in ER+ breast cancersC14orf174C5orf30CCDC125CYFIP2DNAJC12EFHC1FAM174AGUSBP1GUSBP3HSD17B7HSD17B7P2KIF3AKLHDC1MCCC2MIPOL1NUCB2NUDT12SNORA48SSBP2ACTN1ARL4CC1RCCR1CD4CERCAMCHI3L1CHST11CNN2CTSDCYB5R3DPP4FBLN1FLNAFPR1GREM1HAS2ITGB2KCNJ15LAPTM5LGALS1LILRB4LRP1MFGE8MMP9MYL9PCOLCEPFKFB3PLAURPLTPSERPING1SIRPB1SLC43A3SRPXSTARD3TAGLNTGM2TIMP1TMEM45ATNFRSF21
Genes (55): DPP4 DNAJC12 MIPOL1 CYFIP2 TIMP1 MFGE8 FLNA HSD17B7 FPR1 ARL4C NUCB2 CNN2 KIF3A LILRB4 SLC43A3 ITGB2 GREM1 CD4 KLHDC1 PLAUR CTSD CYB5R3 PLTP CHST11 MCCC2 KCNJ15 LAPTM5 CCDC125 LRP1 HAS2 SSBP2 CERCAM SIRPB1 PFKFB3 MMP9 PCOLCE C1R SAMD15 FAM174A EFHC1 LGALS1 SRPX CHI3L1 MYL9 SERPING1 TGM2 ACTN1 CCR1 MACIR STARD3 NUDT12 FBLN1 TNFRSF21 TAGLN TMEM45A
